Paper: PMC3141757
Gene lists read by software from the paper's tables and supplementary files (Rummagene). Names were converted to human gene symbols, whatever the organism studied; row order is not kept.

Column: 1471-2261-11-29.nxml--Gene
Caption: results of the haplotype analyses, using a sliding window approach, are summarized in Table **4**  Localization of Associations by Haplotype AnalysesAGTR1DEGS2ESR1GRIA1KCTD1ZNF385B
Genes (6): AGTR1, DEGS2, ESR1, GRIA1, KCTD1, ZNF385B
